Source: Rummagene, which extracts columns of genes from supplementary tables. Genes are given as human symbols even where the study used another organism, and not in the table's order.

Genes (7): BRCA1, CHEK2, RAD51C, RAD51D, ATM, BRCA2, BARD1
Column: v1.xml-Table_3-Affected_gene

Genes (21): RAD51C, SMARCA4, MLH1, BRIP1, NBN, MSH6, BRCA2, STK11, TP53, CDH1, PALB2, PTEN, CHEK2, PMS2, BRCA1, MSH2, BARD1, MRE11, ATM, EPCAM, RAD51D
Column: 10689_2026_609_MOESM1_ESM.docx-0-Unnamed_0

Genes (5): RAD51C, RAD51D, CHEK2, BARD1, ATM
Column: 10689_2026_609_MOESM1_ESM.docx-1-affected_gene

Paper: PMC13672470
